Paper: PMC11873720
Source: Rummagene, which extracts columns of genes from supplementary tables. Genes are given as human symbols even where the study used another organism, and not in the table's order.

Column: mcr-24-0362_supplementary_table_3_supp3.xlsx-Sheet1-Supplementary_Table_3_List_of_276_m6A-modified_genes_directly_regulated_by_METTL3
Genes (252): AASDH ABCA1 ABHD18 ACSF3 ACSL4 ADAMTSL4 ADGRA3 AFG2A AKNA ANKRD37 ARHGAP29 ARHGEF37 ARL6 B4GALT6 BHLHE40 BMI1 BOD1L1 BRCC3 BRINP1 BUB1B C1QL1 C5 CA5B CALD1 CARF CBX6 CCDC88C CCL28 CCNG2 CCNYL1 CDCA4 CDH2 CDKN2B CDKN2C CENPE CENPF CENPT CEP250 CEP55 CFAP263 CHRNA5 CIT CKAP2L CKB CLTCL1 CRKL CTNNB1 DBF4 DCBLD2 DENND1B DET1 DOCK7 DORIP1 DSC2 DSG2 DYNC2I1 EEFSEC EPHA7 EPOR ERMAP F2R FABP6 FAM151B FAM161A FANCM FAR2 FAT4 FBXW4 FGF12 FIGN FILIP1L FKBP14 FKBP3 FKBP4 FKTN FOXP2 FRMD6 FXYD1 GAS2 GAS2L3 GDF11 GEMIN8 GMEB1 GOLGA4 GPR155 GTF2IRD2B GTSE1 GUCY1A2 HACD1 HDAC4 HILPDA HK2 HMMR HPS3 HSPA2 IDUA IER3 IKBIP IKZF2 ING2 INPP4B INTU IQGAP3 ISL1 ITPR1 JUND KCNJ15 KCNMB4 KIAA0586 KIF14 KIF20B KLF2 KLHL28 KLHL3 KMO KNL1 KNSTRN KYAT3 L3HYPDH LCA5 LCORL LEF1 LHPP LIPT2 LRIG1 LRRC56 LRRC7 LTBP1 LYRM1 MAN2A1 METTL4 MIS18BP1 MKI67 MRAS MTR MTX3 MXI1 MYLIP N4BP2 NAV3 NCAM2 NCAPG NDC80 NEBL NEK6 NEXN NHSL1 NPHP1 NRDC NREP NT5E NUF2 OCIAD2 OPN3 OSGEPL1 OXTR PABPC4L PAM PBX3 PDE3B PDGFC PDK1 PDLIM7 PFKFB4 PFKP PGBD5 PGK1 PGM2 PGM5 PHC2 PI4K2B PIF1 PKD2 PLCB1 PLEKHH1 PLK4 PNRC1 POFUT4 POGZ POMZP3 PPP1R3G PPP2R5B PPP3CB PROCA1 PTPDC1 QPCTL QSOX1 RAB23 RAP1GDS1 RASSF8 RBBP6 RFX2 RNF146 RNF2 RUMY4 SCG2 SEMA3D SEPSECS SGO2 SH3TC1 SHCBP1 SIPA1L1 SLC38A2 SLC39A10 SMAD9 SMARCA5 SMTN SOX6 SP4 SPC25 SPDL1 SPRY1 SSBP2 ST3GAL3 STARD13 STC2 STRADB TCF7 TDP1 TEC TET1 TICRR TMEM44 TMEM45A TMEM47 TMTC2 TPX2 TRIM2 TRIM6 TRMT5 TRPC4 TRPM2 TTLL5 TUBB2B TUBB6 UPF2 VKORC1 WDHD1 WWC2 WWC3 XXYLT1 ZBTB10 ZC3H6 ZDBF2 ZEB2 ZMYND11 ZNF25 ZNF493 ZNF624 ZNF837 ZRANB3 ZSWIM5
